Gene lists read by software from the paper's tables and supplementary files (Rummagene). Names were converted to human gene symbols, whatever the organism studied; row order is not kept.

Genes (1488): COX8A TMEM60 ISCU GLIPR1 HLA-DQA1 CIBAR2 DDX39A COPE ACBD6 CREB3 CD14 DSTN AP3D1 ALKBH7 CLTB PRDM1 UBXN4 RAB29 AIFM1 RGS1 EI24 NACA PTOV1 CCNA2 DNMT1 SELENOK PPDPF UBE2J1 PLD4 TMEM214 BLOC1S4 HINT2 CD320 RHBDL1 GMFG TUBA1B ELAC2 CD9 MPI POP5 CNR2 IRF4 RPL7A HIGD2A IRF8 SLC12A7 SCPEP1 CD83 ABLIM1 GADD45A KPNA2 GABARAPL1 CHMP2A SHMT2 ACADVL RPS17 NUP210 CHRNE MT-ND4 ARPC5L LCP1 SPATC1L COPA FABP5 TNFAIP8 ZYX VIM PSMA7 CTSH RACK1 COXFA4L2 PPM1K NDUFB9 PTGES2 UBE2M SF3B5 SNU13 SLC17A9 NMRK1 HNRNPA1 TMEM208 EDEM2 BACE2 CARS1 RC3H1 DAP PDXK BIRC3 VGLL4 C1QB HSPA5 EIF5 BRK1 PSMD14 RBM3 NCBP2 ELP6 EMP3 TMED10 MAD2L2 PFDN5 NRBF2 ENO1 ARID3A BCAS4 MRPL2 GPANK1 NUCKS1 ECI2 SCAND1 RGS13 CHCHD10 BNIP2 KRT18 MARCKSL1 NME1 CLTCL1 PYURF DLGAP5 TSLIG1 RPL31 BCKDK PCDH9 CENPX REEP5 MRPS34 NASP CLDN14 FBXO7 FDPS CD2BP2 PGP RPS19 EIF3G SCD TLN1 ANXA11 NPM1 ATP13A1 ANXA5 DCUN1D5 HDGF BIN1 SRSF9 HSP90B1 EMC3 CD81 FGR H2AJ ATP5F1D NAA38 RNH1 ZNF292 TSSC4 UBC ZNHIT1 TMSB10 MSI2 LAIR1 STUB1 PLTP CISD2 NPM3 PPHLN1 DXO PTPN22 STRAP CENPE TRAPPC2L PSMC3 KIF2C RASSF6 GPAA1 ERP44 SLC35B1 BNIP3 CORO1A S100A13 LIMA1 S100A10 PIM1 SEC31A EPRS1 PDAP1 GINS2 COX6C AGR2 SRP72 HDIP1 SPOCK2 NTMT1 TUBB2B MPST GMDS CDK6 SERBP1 MIB2 WDR24 TOX SAMD9 TIMM13 LSP1 NUCLEOLIN ROMO1 JMJD4 GNAS NMT1 MAGED1 SIL1 SLC25A3 CFLAR BTG3 ZBTB38 MTHFD2 ZNHIT2 ATP5ME MSRB2 H3-3B NOL4 MMAB PLBD1 RPS29 IL21R ECI1 DNAJC7 TXNL1 RNASE1 PLCD1 NDUFA11 SDF2L1 GOLGB1 GORASP2 MRPS15 SNX2 NEU1 ORC6 SIT1 CDK12 CUTA LARP1B ATP5IF1 PDIA4 SOCS1 RPS28 MT2A P2RX4 SEC11A COMMD6 C1QC ISG15 DNM1L MYL6 MRPL44 SCAMP2 DRAM2 EIF5A MX1 CD53 S1PR4 LAP3 TRAF4 PABPC4 LDHB IRF3 ELL2 SYPL1 H3-3A COX6B1 TRIAP1 PEBP1 LMAN2 RPL37 SLC25A4 HLA-E PDCD4 PARP14 LYSMD2 SLC1A4 IMP4 ERC1 RPL21 S100A1 SEC11C COX7A2 BLVRA FNBP1 SH3BGRL PTPRC COASY MAGEH1 MRPL22 IFITM2 GOLGA4 CCNB1 KRT5 METTL8 ZAP70 IDH2 MRPL21 ACTB CTSZ MDM2 DYNC1LI2 PSAP ATP5MG CRIP1 TOP2A TYMS GPR18 GRPEL1 TUBB4B NT5C SSR2 RPL27 ARHGAP18 EDEM1 IZUMO4 NDUFB2 NOP53 CAMK1D CYRIA ITGA4 PTMS SPAG4 PSMB9 CDKN2C LPXN THEMIS2 DUSP1 CCR10 KCNK6 DTX1 TMED9 TSC22D3 ITM2C ACTG1 LONP1 RPS6 YARS1 PIK3IP1 EMD UBA52 CRB3 HSPE1 AKR1A1 MRPL3 GOT2 TRAF3IP3 CD22 SMC4 DENND6B MCL1 SMCHD1 RFC1 SNN KREMEN2 SCAMP3 TXNL4A HSD17B11 DBF4 CDKN3 SELL MYO1G TRIM27 RRAGA CDC40 YKT6 P4HB MKNK2 SNRPA EIF2S2 TACC3 COPZ1 ALG5 ATP1B3 MRPL4 TPX2 DPP7 EIF4G1 C12orf57 MRPS21 HNRNPH1 PSMD7 COMMD1 RPN1 CNPY2 CCDC124 G6PC3 DDAH2 UAP1 TMCO1 RGS16 CD1C SERPINB9 CRYBA4 RAC1 CYS1 ARFIP2 ACOT13 HSP90AB1 SYAP1 GYG1 NDUFS6 SP110 PLEKHF2 PMVK HSD17B8 BIRC5 MVD NUSAP1 SET TUBG1 GFER LTAP1 CNP CYB5R2 HSPD1 IFI27L1 CLPP ELOVL5 TFF3 GCN1 SURF4 BRSK1 APOC1 RGS10 MAP2K2 DESI1 CAPN2 PHGDH RPL36A AP2M1 MAT2B CD79B LPIN1 SMAGP CCR7 SOD1 SLX9 UQCC3 ADK ARL6IP5 RGS19 FCRL5 EIF6 CENPM HMGB2 CD74 GSTP1 KIF21A LRRC24 PPIB WDR81 PTTG1 KHDRBS1 SNRPE TOP1 ATP5F1A PRDX4 CISD1 COXFA4 IFI44L NDUFB4 PARVB TFG YIPF3 RUVBL2 COQ4 LMAN1 RBM42 PAICS SEC63 S100A11 SRGN C1QA HNRNPDL ARHGDIA TXLNA SH3BP5 MYO7A TBL1XR1 TBL2 USP48 CRELD2 XBP1 SNRPF MZB1 EXOSC1 TUBA4A HNRNPF CTSA SRPRA TMEM258 MAGOHB TMBIM6 SRP68 GFUS CCDC51 H4C3 RFTN1 PBK ATF5 AURKB HYOU1 NELFE FIS1 NDUFA1 GPATCH4 GNG5 TOM1 ST6GAL1 PARP1 TK1 SPG21 MYL6B SRM EIF3A SEC61A1 TBC1D1 TSPAN3 USP11 DCTN2 POLR2H RAB2A HSPA8 CCR6 GCHFR COX5B PNRC1 EMC6 TOMM20 VPREB3 MEAF6 ACBD3 TAS1R3 EMC9 PSMB2 APOBEC3G NUDT8 BRD9 APRT CENPF RALBP1 LMBRD1 VMA22 EIF2AK4 C1orf162 OSTF1 IL27RA TMEM123 HLA-DPB1 RPS4Y1 SP100 JUN SPACA3 B9D1 NDUFV2 CHCHD2 SEC61G MRPL55 GOLGA3 MGAT2 GTSF1 RPL28 POP7 APLP2 SSR3 CAP1 TPT1 PLAAT3 ID3 SYTL1 SSR4 DPY30 RASAL1 NDUFB10 UQCC5 YIPF2 PYCR1 NDUFC2 ELOB NDUFV3 FXYD5 NLRP7 RNF181 CDK1 MCRIP2 RPS15A BIK ARL1 CNBP ZNF622 SEC62 EIF5B AQP3 NAPSA SRPRB HNRNPH3 OXCT1 UBL5 SAR1B MORF4L2 TNFRSF1B UQCRQ SERF2 PAIP2B NPLOC4 HLA-DMB DHRS9 TXNDC17 CLTC PPP1R14B VDAC1 SWAP70 RPL38 YBX1 CD79A SEMA4A NHP2 TMEM115 ACP5 LGALS3 CCL5 CMPK1 COTL1 ACSF3 UCHL5 GNB2 CBX5 H2AC20 BRI3BP WARS1 PSMA5 MCUB STX7 POU2F2 RPLP2 FNDC3A MRPS6 AURKAIP1 MCUR1 HSBP1 ARMCX3 DDOST ARL6IP4 NCOR2 TIMM10 PSMD8 UQCRB DCPS TECR RBM8A BCL2L12 PSME1 COPRS LDHA UBE2T TSPAN13 HMGN1 ODC1 PTPN23 NDUFAF3 MT-ND3 IFNGR1 C11orf58 RPL39 CKAP4 MAD2L1 HLA-B MRPL27 USO1 TPP1 ANAPC11 TMEM154 MIF4GD ST14 PUS7L CHTOP TXN ERO1B CCDC167 FAHD2B HBB ATP5MF PPM1G HAX1 BUD31 RNF7 KRCC1 RABL6 SUPT5H MAGT1 CUEDC2 STARD7 ATP5F1B CCM2 PREB CSTB AARS1 RPS6KA5 MYC DDX23 ERGIC2 SEC13 ADD3 PYCARD SEM1 MT1F SEC61B CDKN2D ZBTB48 CCT3 MXD4 ITGAE TRAM2 THUMPD3 UQCR10 JUND PSMB3 EVI2B PPIH SLC25A19 SMARCC1 KCNK12 MRPS18A P2RY10 RAB14 BCAT1 PPP1R35 DECR2 BID NAP1L1 GAPDH PPIA GYPC RPL35 RRBP1 PRDM15 DNPH1 MT-ND5 HDLBP SH3GLB1 ACADM LARP1 ZNF275 CCNC CHCHD5 SLIRP NOPCHAP1 CDC20 PRDX5 MNDA MAGOH RECQL4 C1orf167 GRHPR ILK MZT2B RPS25 RPS27 NRDC HNRNPAB TIMM8B CCNI ZFAT PLAC8 DCK MRPS2 CMSS1 NEMF IFT20 TUBB ZFP36L2 VNN2 RASGRP3 NDUFB5 CAPZA2 TTC1 UBA1 PKM FBXW7 VPS25 STMN3 CD164 BTF3 PDLIM1 TIMM17A CCDC191 RPL23A NDUFA6 ETHE1 TMSB4X NCR3 PTPN11 HDAC7 RPLP0 OAF ARID5A HLA-DOB PRKAR1B RSL1D1 FKBP11 PABPC1 DDT MRPS12 UBE2L3 TTC38 CHPF CKS2 JSRP1 RPL30 ATG4C ZRANB2 SMIM10L1 SMIM14 SNRNP70 BEX4 H2AZ1 PTPN6 LAMTOR2 NDUFA12 TP53I3 TAP1 NDUFS2 RPL8 TKT UTRN SPCS1 PARM1 MAN1A1 CDV3 UQCRH APOD MCFD2 ATP6V0B VCP METAP2 DDX54 ATF4 ITPR2 STAC3 IFITM1 EXOSC4 TOMM7 NSMCE1 TMEM134 CNDP2 ALG2 TESC EIF3L EVA1B SNX22 SCYL1 IDH3G ELF1 HCK TPI1 GPN2 ANKRD33B MRPL40 TUBB2A AKR7A2 P4HA2 BASP1 CHD4 ZDHHC14 MYL12B AP3S1 ELK3 MRPL54 MRPS33 FKBP5 EDF1 COX5A SLC3A2 CENPU NAPA MRPL41 CARHSP1 SLC39A7 EWSR1 PRKCSH RPS19BP1 CHID1 NCOR1 EIF1B GMPPA DDX49 ANAPC16 NDUFS5 ACTR3 SKP1 DHX36 AURKA TMEM147 EHD1 PSMD2 CHPF2 AACS ALG3 NUDT22 ERP29 NDUFV1 HCST SDF4 EIF3B PRDX6 TRADD SUDS3 HLA-DQA2 TIMM50 SNX10 CEPT1 ANKRD37 SLC25A36 KLF2 KYNU GNB3 REXO2 SWI5 GALNT2 TRMT2A RPL29 PRSS16 RPS9 RNF5 IL4R CD72 CLPTM1L OST4 FAM89B PRKRIP1 MT-ND2 RITA1 RPL23 MCM7 TOMM40 PRKDC CIRBP CD3D FKBP2 NKG7 SLC25A1 COMTD1 SHKBP1 PSMB6 GPR65 ARL3 ARPC3 RPS15 NINJ1 GPR160 RPL27A SRSF2 RPS24 CAPG MPG SAR1A COX7B NME3 PDIA6 POLR2I TXNIP TIMM44 OTUD5 KCNN3 RPS13 PA2G4 PSMA3 THOC7 MRPS7 KRAS ADI1 GUCA1A UBE2Q1 NDUFB8 GLG1 PHB2 MIEN1 MRPL37 OTULIN PGD CREB3L2 PLEKHA3 SNAP47 GLRX5 HHEX UBB PDCD10 CCL3 ZNF804A LMF1 PSMB1 EIF3E ST6GALNAC4 ILF3 RPL39L UBXN6 ICAM1 RBM38 MRPS16 OSBPL10 PARK7 ZNF593 IMPDH2 MT-CO1 SERPINF1 PRELID1 CHCHD1 NDUFAB1 PRRC2C MRPS35 MSRB1 NDUFAF8 POLR2A BANK1 CDHR3 RPL7 CASP1 LAX1 MARCHF1 MTSS1 NUDT21 SLC39A11 DNAJC3 ISG20 RER1 S100A8 RPS5 CASP3 INSIG1 SCIMP S100A4 MCTS1 TIMM9 RPL26 KRTCAP2 JPT1 ACTG2 EML6 LYL1 GRK6 ZWINT RPL6 C6orf89 TMEM9 EFHD2 CCT8 ZBTB20 MLF2 MRPL36 MDH2 EEF1B2 TXNDC15 TXN2 TCTA JMJD8 ARF6 HLA-F SQSTM1 TPM2 DDIT4 HMMR STK17A DYNC1H1 GRN PPA1 DESI2 METTL26 CARD11 GPR183 RPS23 IFI27L2 UPF2 RAN HM13 FADS3 PRR13 PSMB4 MPC1 HMGA1 U2AF1L4 CD37 RTRAF PCED1B MAGEF1 NUCB1 CXCR4 IGL RBMX MRFAP1 UBA5 PDIA5 RNASEH2C SNF8 PPP1R2 KDM5A POLR2J PIM2 TCL1A EAF2 POMP PDCD5 CNIH1 H1-2 SAMD9L SUN2 BCL3 KDELR1 ASB2 CYBB SMC6 PPP1CC SLC25A39 NDUFC1 TMED5 SH3BGRL3 MPV17 ATG101 MYL12A MT1X FCGR2B RPS27A RPL24 GGA1 NDUFS8 DTYMK ATP5PF PRCC CELF2 DNAJC1 MOGS COX4I1 MGAT1 TLE1 BAZ2A SEPTIN7 NOP10 SLC38A10 CYC1 NXPH4 EIF3F DYNLL1 RABAC1 LTB RPL18A GDI2 MYO1C SLC75A1 NT5DC2 CDCA8 PDIA3 MRPL51 RPL22L1 MEI1 PHB1 SCRN2 FCMR POLR2L RPL13 RPL17 RPL18 ATRX ASPM POU2AF1 RAB11A PTPN7 BTLA CALM2 BTG1 SH2B2 NT5C3A AUP1 USP5 ARL6IP6 LSM3 HNRNPA0 BEX3 ALOX5 DERL3 HMG20B ANXA4 EEF1A1 PSMB7 DNAJC12 FBP1 TNFRSF17 RPS3A NRN1 SELENOS A1BG EIF4A3 CHST15 PQBP1 BLOC1S2 OS9 SLC1A5 MRPL20 YIPF5 RASGRP2 ATP5F1E SNRPD1 S100A6 EIF4EBP1 CFAP119 PHPT1 RBPJ CYB5R3 TAGAP GNG7 TAPBPL IKBIP DERL1 MED10 PLEK SGTA SYNE2 TLR10 DERL2 AICDA RPS26 GNAI2 SND1 FLI1 EIF4A2 PPP1R14A MT1E TUFM YWHAE OSTC AMD1 HNRNPK CDC37 IGF2BP3 HERPUD1 BST2 VDR UCP2 PNP ALDH1L2 CLIC1 LAPTM5 RHOQ PLK1 SNRPB TRAP1 HSPBP1 RNF141 IFI16 SCAF11 SPATS2 MANF DPM3 CSRP1 TRAF7 NAXE MAN1A2 HSP90AA1 SNRPG RNASEH2B UFM1 PPP3CA GUK1 P2RY8 MBNL2 CANX RNASE6 UFC1 PLK3 NDUFB6 BBC3 HMGB3 SIVA1 RTN3 ORMDL2 QRSL1 CLINT1 CCT2 CDK2AP2 GADD45GIP1 CALM1 RUNX1 CAPZB APEH SLC2A5 MOB1A FOXRED1 HID1 MRPL57 CYB561A3 PPIF TMEM259 SEC14L1 IK CD52 CAT ARHGAP45 FAM50A MGMT ERH TAF10 RPL9 CCDC88A SEL1L ATOX1 ARIH2 FAIM SCP2 EPSTI1 DAD1 CDK4 TASL ARHGEF1 TRABD UQCRC1 STT3B NDUFB11 C19orf53 JTB HLA-DRB5 UBE2G1 SRP14 DDIT3 MT-ATP8 EZH2 H2AX CNPY1 NOSIP ARF4 FCRLA NANS GZMM ADAM28 TTN YIF1B GNS ARHGDIB RPL36 LRPAP1 ENDOG CYSLTR1 CD48 RPL22 APOE JOSD2 RBCK1 ATP1B1 UBALD2 PRDX1 IGLL5 CD63 VMP1 NGLY1 DHPS GMPPB B4GALT3 CD27 TSLIG3A TCEAL9 FADS1 CDC42 SELENOF DBI COA4 MRPL14 ATP5MC3 EEF2 FCER2 OXA1L ATP5MC1 SPCS3 DCAF12 SRRM2 COPB2 CORO1B UBE2S PPP6R1 RPN2 CCNB2 NUCB2 VAMP5 RPL41 DAPP1 ZFPM1 RPL34 HSD17B10 PAK2 DDRGK1 MPC2 RPS6KB2 TYROBP FCGBP SHISA5 GPX4 SERP1 LGALS1 RPL36AL HLA-DRA FCRL1 MRPL9 CD24 PSMD1 C16orf54 C1orf122 NDUFB7 RPS20 MRPS11 GANAB GPX7 KIAA1217 CCT5 FTH1 MAPKAPK2 BTG2 KLHL42 TMED2 MRPL52 DUSP2 TSPYL2 TOX2 SF3B6 EXOSC7 PDIA2 ANKRD12 ISOC2 CARD16 RPL11 MDFIC SLC7A5 ERLEC1 CALR MYG1 USP16 CINP MCM5 MYBL2 TXNDC11 NCF1 RPL13A ATP6V1G1 CNOT1 GPSM3 CRELD1 ADA SELENOM RPS27L MT-ND1 MED30 STRADB ZCRB1 ECHS1 THOC2 MLEC QPRT ANTKMT LYST SLAMF7 EIF4G2 SURF1 LY86 PTMA RPS3 MS4A1 MTDH RAPGEF1 ILF2 RPL10 GNL3 BSG HLA-DPA1 MBD2 GCSAM TPM4 DDX5 PNKD MKI67 CCDC69 IRAG2 EIF4B CLEC2D HNRNPD QPCT TMEM50B SNX3 KLHL6 YIF1A JCHAIN TRIM28
Column: 13073_2022_1110_MOESM10_ESM.xlsx-Sheet1-gene
Caption: with rituximab [41], was also reduced in the hyperexpanded clones (Fig. 3H, Additional file **10**)  Additional file 10: Table S8. DE genes of hyperexpanded clones vs. all other clones

Genes (1082): EZR SH3GLB1 FDPS SPAG4 DENND2D C1QA RAB1B EDF1 SRGN RPS20 HNRNPUL1 NCF2 COX6B1 MRPL3 PBK MTDH PDCD5 SLFN5 OSTC NUCB2 RILPL2 EIF2S2 TUBA4A ANXA1 GBP2 RITA1 GUK1 CSTB SRSF9 ITGAL NCOR2 TXN2 RPL30 FBP1 SIPA1L1 SEC61G HLA-E NUSAP1 SNRPE RNASEH2C PPT1 SEC61B SNX3 PIM1 GNAI2 BLK CDK2AP2 PRDM2 ABRACL MS4A1 CMC1 SLC2A5 TSC22D3 AIF1 IGLL5 CD8A HLA-DMB IFI27L2 RPN1 NANS GZMH MS4A6A MT2A SET UBE2L6 EEF1A1 RPS27A SEC11C BIRC5 MYC VIM SELENOF RPS11 NINJ1 NTMT1 RPS15 RPL31 FYB1 ISCU ZFAND5 WARS1 TAGAP EBF1 PAXX MRPL4 SMCO4 ATF4 SIGIRR PGLS SLC35B1 MACF1 LGALS3 EIF2AK1 RPL13A CMPK1 CYC1 RPL13 H1-2 FKBP2 TMEM243 CCT6A ANAPC11 TMEM208 TALDO1 ITGB1 SMC2 PFN1 ELOB GZMM PTPN12 RNPEPL1 ATP5PF HNRNPDL NDUFB1 ARHGAP18 ATP5MJ LCP1 ATP6V1F UBA1 XBP1 LDHB PXK CCL5 MBD4 ADD3 ZCCHC10 MDH2 EIF4EBP2 MRPL55 IL4R ARMCX3 SERPINA1 NUCLEOLIN PRMT2 PLCG2 GIMAP7 ODC1 RPS28 FTL CHD4 HLA-DPA1 LTB SCAMP2 ACTN4 SURF4 RNASET2 RPL36AL POLR2J RAN ISOC2 FAU FABP5 RPS6 GALNT1 FOXP1 NPM3 MZB1 KDELR1 RPS27 PGP PHPT1 CTSA COMMD6 RPL36A SNRPD1 MCUR1 CD81 CCDC124 CCL4 ARGLU1 CD79B FCGR3A SPOCK2 C19orf53 CLTB RPS29 HMMR B2M DDIT4 EHD1 SYNE2 SEC62 S100A11 MRPL36 MAPKAPK2 RGS2 RPS10 SPCS3 TMED8 VDAC1 PRDX6 ATP5F1D CD22 AKNA MRPL27 TSPAN3 GYG1 EIF3A CEBPD ACTG1 MBD2 SERPINB1 CD3G LY86 MEF2C COTL1 ASAP1 QRSL1 DSTN IFT57 ATP5IF1 HERPUD1 PSMB3 UCP2 TSPAN13 MSN NT5C ZBTB38 PPIF PLTP CPVL MPC2 PRDX4 POLR2I RUVBL2 RGS1 TOP1 RBMS1 PGD RCSD1 JTB SEMA4A PTPRE CD9 BTLA HCK DYNLT1 IFITM1 PPP1R14B SAMHD1 STRBP HYOU1 CST7 BNIP3 DAP NDUFV1 DYNC1H1 SH3BGRL3 TNFSF10 HDGF SUPT4H1 SLIRP SYNE1 ASB2 ACAA2 SEC11A MXD4 SMIM14 EVA1B SIVA1 RPL27A CCND2 CD180 GZMA TRIM38 TCL1A TNFRSF17 TLN1 PNISR GPR65 MCM5 RPL23 ATP5F1E POLR2L TMEM154 APOC1 PLAAT4 LMAN2 SLAMF7 ZCCHC7 SH3BP5 GADD45A THEMIS2 DERL3 RGS16 KIF21A BUD31 HSBP1 CDC37 MT1X PDIA4 CLEC2D DPM3 NOP10 H2AX BIRC3 ATP5MK PKM SMCHD1 EMC3 TXNDC11 STRAP DNAJC3 COPZ1 PSMD7 SMS FKBP5 GNB3 LCK RAB27A NDUFA2 VSIR S100A6 RPL22 PTTG1 COXFA4 RB1 RPL7 TXN PABPC1 BEX3 SKAP1 CLEC2B CD52 ITGA4 NKG7 USP8 PSMC6 ARF1 CISD3 IL7R ZFAND6 CARHSP1 HMGA1 HLA-DQA1 PSMC3 RPS25 MT1F PTMS ZBTB20 RPS18 SSRP1 IFITM3 MARCHF1 ZYX SLX9 GNG11 CKAP4 ORMDL2 MRFAP1 CHCHD2 RBX1 DEK RTN3 RPS8 SYK TMEM156 ITGB2 CD27 CENPX NDUFB2 RAP1A ANXA5 MRPL57 RPS19BP1 RAB8B PPM1K CNN2 ST6GALNAC4 ELOVL5 ID2 TUBB4B DCTN3 ADA FCER2 STX7 AIFM1 ACTG2 LCP2 RPL18 HSPE1 TNFRSF13C NUCKS1 HSD17B11 LMBRD1 CD247 PFDN5 CD79A ALOX5 PLEKHA2 BCL11A PDIA6 CD2 ADGRE5 KIF5B RPL21 RBM8A DNAJA1 PDIA2 SLC25A3 RNASE6 SIL1 GSTO1 CD163 MACROH2A1 RNF213 MAD2L2 FTH1 BLVRA UQCRH HSPA8 ATP6V1E1 DAD1 KCNAB2 LAPTM5 ACTB NDUFAF8 MCM7 MIDN CALR BTG3 PTTG1IP RPL23A COPA FKBP11 HAX1 CD72 TYROBP TESC TXNDC17 PSMA5 TRABD XRN2 ARF4 HLA-C FOS WDR1 SMC6 MAP3K1 TMEM258 FAM50A CCNB2 SEL1L3 CLPP SERBP1 FXYD5 IFI27 RPL9 LASP1 NDUFAF3 BCL7A BLOC1S2 UQCRQ MRPL52 UBA52 EIF4A2 WASHC4 COPE SIT1 TLR10 CRIP1 BCL3 PSMD1 GRINA RGS10 ABI3 LAP3 TMED9 NDUFA1 FYN NME1 MX1 NDUFS5 CD63 INSIG1 RTRAF H2AZ1 MFSD1 SNU13 SQSTM1 SPTLC2 CTSW ZFP36L1 MRPL51 CCR7 CD84 DBI MYL6B IFI6 ANAPC16 DGKZ GSTP1 S100A9 DECR2 CALM3 WIPF1 SRM MTCH2 HSP90B1 SLC38A1 PPP3CA NDUFS6 NAA38 LST1 CCNB1 NDUFA11 TPX2 CXXC5 RASSF4 PSMA4 MRPL14 KLHL6 CHCHD1 UBE2M TYMS RALBP1 CD53 CDK4 GLRX5 GTSF1 TMBIM6 TMEM176B GRN CD44 ARPC5L BASP1 TSTD1 NCF1 REXO2 CDCA7L MBNL1 NDUFC1 NDUFS8 GPX4 MRPS21 GZMK MRPS34 ECHS1 RPL11 CD3D JUN AAK1 SAT1 PRDX1 LAT2 RASGRP2 BLOC1S1 CD99 VAMP5 TPI1 UBALD2 GAPDH RERE COX6C H1-10 ARID5A CCT3 ATP6V1G1 DNAJC1 CORO1B PDXK COX7B JCHAIN ARPC5 RPL18A MGAT1 EVL CKLF CAT CHMP7 SLC1A5 ACADVL ASH1L KIAA0040 POMP SELENOS CIAO2A SKA2 SEC14L1 SNRPF SRSF8 RUNX3 IGF2BP3 IMP4 DRAM2 ATP5F1B ATOX1 CCT8 CTSZ PLCD1 MAP7D1 SERPINF1 ANKRD12 TIMM13 SNX2 RPL32 DOK2 SNRPG CCDC167 TSPO MYH9 RHOG DNAJB1 ATP5MC1 SRSF3 C1QC PNRC1 ATP6V0B RPS13 HDLBP SNRPA NUP88 CLPTM1L MZT2B UBE2S GIMAP4 RPS17 ILF2 HCLS1 PSMB6 GYPC UQCRC1 BLVRB SP100 PDLIM1 C1QB BSG JPT1 TNRC6B EDEM2 PEBP1 RPL39 OPTN KCTD12 COX5B PHB2 PREX1 PPP6R1 UPF2 IQGAP1 YBX3 MAP2K2 CEBPB RPS9 GFUS RNF7 RPL10 HMGN3 SAR1A ROMO1 NICOL1 CTSS SDF2L1 PARP8 ISG15 LITAF CNOT6L NHP2 SELENOW OST4 PTMA TIMP1 DENND6B TMED10 MCL1 NOP53 MIS18BP1 ARL6IP4 ADSS2 ATP5MC3 HLA-DOA PLBD1 PDIA3 ATF7IP IGL CYSLTR1 ATP1B3 RPS3A PTPN6 ZDHHC20 SSR4 MRPL47 BID RASGRP1 CD37 MLF2 AURKAIP1 NDUFA12 CCSER2 PSMB7 TRAPPC2L KLF2 NUDT1 PPIA CISD2 PLP2 ATF5 RP9 SHISA5 PPIB PRDM1 ZNF593 DNAJC7 OSBPL10 BIN2 FLOT1 TGFB1 RPS23 IER2 H2AC20 LDHA CD7 RPL34 GOT2 GMDS ARL4C RPL17 S100A10 HNRNPD APOE FCGRT YWHAH PSMD2 PIK3R1 TRAF3IP3 UBB GMPPB PTPRC RRM1 OS9 SELENOM PRELID1 ENY2 HCST S100A13 RPL41 EIF5 HSPA5 KPNA2 RPS27L NCOA4 HLA-DPB1 CDC20 UBE2E2 RER1 COX5A GNG5 ARL3 AP3D1 SCIMP TACC3 DYNLL1 P4HB GLUL ATP5ME UFC1 PSMB4 ARRB2 HSD17B10 JOSD2 WNK1 RALGPS2 RHOA BBLN CDV3 FCGR2B NAP1L4 ALOX5AP LPIN2 RNH1 SNAP47 TYMP PA2G4 MRPL20 STAT1 H1-4 FCMR RANBP1 TP53INP1 IMMT LRPAP1 ILK EIF5A AMD1 RACK1 KIF2A FGL2 ANXA2 HHEX BOLA3 S100A8 AP3B1 RGS13 ITM2B EIF3E HSPD1 CD68 IDH2 BLNK CXCR4 RAC1 LUC7L3 CYB561A3 COX7A2 LAPTM4A NDUFB9 DIAPH1 CENPM LIMS1 SYPL1 UQCR10 NOSIP TMEM167A TKT BIK PLIN2 PSMD14 CD14 RPL38 TTN TLE1 FCRL5 LMAN1 RABAC1 TERF2IP DCK AKR1A1 SELPLG SH3KBP1 MT-ND2 IL6ST SP110 PYCARD SSR2 LYAR HNRNPAB TIMM10 TIMM8B ARHGDIA NHERF1 MYL6 PMVK EAF2 RNF181 ETHE1 H2AJ MNDA EEF2 TPST2 POLR2H EMB MRPS12 RSL1D1 MAPK1 PIP4K2A DNMT1 POP5 THOC7 DDOST CHMP2A RABL6 HLA-DOB DDX5 SNRPB EFHD2 SERF2 S100A4 HSP90AA1 PPA1 SNX6 SEC61A1 MSRB2 FCRL2 NDUFB7 CHCHD5 FCRL1 MT-ATP8 RYBP RAB31 CCDC85B NAXE P2RY10 MLEC PLEKHF2 RASGRP3 TXNIP ARPC2 IQGAP2 PPM1G PSMB1 BST2 GPR183 GCHFR JSRP1 METTL26 MYBL2 S1PR4 TPM4 SEM1 TXNL4A MRPS15 EVI2B KRCC1 PGK1 BTG1 CLTC ABHD17A CHD3 PRF1 HLA-DRB5 RBPJ TMED2 GZMB EIF3B SERP1 ERLEC1 KLF3 CALM1 COX17 PSMA7 FERMT3 CFD MAFB H4C3 MT-CO1 CRELD2 VAMP8 HLA-DRA RPL36 GNG7 DCTN2 RRBP1 HLA-DRB1 NDUFAB1 STK10 VDAC3 SLA APOD AFF3 SRP14 CCNI BIN1 APMAP LTA4H TM9SF3 KRAS CAMK2D AP2S1 GNS TRAF5 DNAJC8 ITM2C TMOD3 RUFY1 REL SELENOK TAF10 ARID5B SNF8 STOML2 RPS26 YWHAE CENPF EMC6 TUBB CAPG LYZ ITGAE CCT2 VCP MTHFD2 RPLP2 PLAAT3 MAP3K7CL SASH3 ZNHIT1 LAMTOR2 EI24 PDAP1 CSGALNACT2 ATP5MF NDUFV2 NIBAN3 MKI67 PSAP SYAP1 ETS1 PSMD8 NDUFS2 TNFRSF1B PPDPF TOP2A CANX ADK TNFAIP8 PTPN1 MRPL41 MCM6 EIF1AY STMN1 CCT5 TMEM50A MEAF6 RPS4Y1 TPM2 DUSP2 IRF8 B4GALT3 NDUFB11 DAPP1 BBC3 TPP1 HMOX1 HMGB2 RPN2 RPL26 H2AC6 STUB1 MIEN1 SWAP70 NUCB1 HACD4 MAN1A1 CD24 NDUFB4 TIMM17A TUBA1B PLEK NDUFA6 FLNA PARK7 EIF4G1 RAP2B PLAC8 CD3E PIM2 RPL27 BANK1 SELL HLA-A CMIP MRPS11 LGALS1 UBL5 CKS2 DTYMK ENO1 GNAS PSME2 ZAP70 CNR2 GBP1 SMC4 RNF130 C12orf57 PARP15 RPL22L1 TUFM STXBP2 YWHAB DDX54 GRHPR GPSM3 SSR3 FCRLA PSMA3 MSRB1 PREB PRDX5 MTSS1 DNPH1 AP2M1 ACP5 BAX GPBP1 PSMB2 MANF SHMT2 SOD1 MIB2 H1-3 DLGAP5
Column: 13073_2022_1110_MOESM6_ESM.xlsx-nmBc-gene
Caption: We merged the data from all samples with batch correction and thereby obtained 73,89**6**  Additional file 6: Table S4. Top markers of the general clusters

Genes (1788): MCM5 KIN MRPL15 RNPS1 POMP TRABD LMO7 INTS13 GLS OS9 GNB3 MRPL48 ZNHIT1 PQBP1 TXNIP WNK1 RPS19BP1 H2AZ1 MEI1 COL9A3 HMMR ATP5MJ GORASP2 LUC7L3 ELP6 BTG2 CYC1 CTSZ AARS1 HCLS1 MRPS33 CDCA8 ADK NDUFC2 MPV17 VAPA CCDC34 EXOSC4 TRAPPC10 VNN2 CHD6 CENPF HNRNPA2B1 CARD16 VCP CLDN14 OGT DDIT4 AAK1 CPNE3 GAR1 RBM25 UBXN6 CRYBA4 XRN1 MYCBP2 TOMM22 H3-3A DUT CCR10 PSMB7 ECHS1 AIFM1 LTB SLC38A1 ADGRE5 SNX10 WSB1 RPS25 PDIA2 EIF4G3 NGLY1 NUDC SNRPA1 OXA1L FNBP4 C1QC COXFA4L2 SLAMF7 ZFAND5 ITGB2 NMI TMED2 MAP3K2 RUBCNL SNAP47 PES1 CHMP3 FCER2 HLA-C TPM2 ETFB ATP6V1G1 ITPR2 NDUFAF3 SELENOW EIF1AY SPOCK2 EVI2B CAPZB EEF1D USP3 SDF2L1 H1-2 KIF22 GADD45GIP1 CCL4 HLA-B ADI1 DCPS CD48 MRPS12 TRUB2 PTPN22 RNF130 UBE2H IZUMO4 SEC61A1 TMEM33 SRP68 CLIC1 UAP1 GSTP1 SLC16A1 CARHSP1 RAN RNF7 CCNB1 RNASE6 RAP1B ARHGAP15 MRPL3 RTN4 VPS13C ZNF292 RASAL1 PCM1 CDKN2D MIS18BP1 SNRPE PPP4R3B DESI2 PPP1R14B ISG20 DYNLRB1 MCM4 YBEY S100A4 SARAF PNRC2 EIF3B CYCS PARP15 RBM33 OSBPL8 TSLIG1 TIMELESS H2AX JMJD1C MGAT2 WASF2 PHB2 ACAP2 ALG5 UBA5 WDR24 MYL12B DSTN CEP55 PREX1 SLX9 RAB29 RWDD1 GRN CHEK1 TMED4 PSME2 UVRAG EXOSC1 ZNF217 IFITM3 OGA TIMM9 ATP6V0B RNPEPL1 GCSAM CD79A BOP1 GRWD1 LAX1 PDCD5 FCGRT APPL1 MRPS11 GGNBP2 RPL13A DUSP2 PHGDH CCDC51 PIP4K2A SRSF7 PIAS1 MZT2A RASSF5 PSMD14 CDK4 ATP5PF HCK CFD POLR1G CYB5R4 SMC4 RPL39L TFDP1 RFTN1 S100A11 RNF181 H4C3 NIT2 TIMMDC1 NT5C3A PSMB3 MRPL51 PRF1 CLK1 CCT5 ARL3 COA4 PARK7 SPI1 CDC42 SPATS2 DDX3Y CALCOCO2 GZMB PTGES3 SELENOK HSP90B1 IKZF1 MND1 SQSTM1 RFC4 HLA-DRB1 FLNA PSIP1 ZMYND8 CYB5R2 CDKN2C CD84 TAOK3 TIMM8B GTF3A DNAJC7 APOC1 LONP1 DYNLL1 MRPL24 RGS10 NDUFA12 CAT TCF25 H2AZ2 SYF2 TAF3 ARB2A NFKBIE ARHGAP18 RPA3 ASPM NSD3 UBB PDHB ARPC2 HMGN3 NME1 IFI6 BCL2 S100A9 JCHAIN ARL6IP4 EVA1B CYBB ITGB1 SERPINF1 XPA PTRHD1 BMP2K PCBP1 LIMS1 NUDT21 RARS1 CCSER2 ATP5F1D RCSD1 ZFAT TUBB2A AICDA UBE2S SIPA1 SOD1 CCT3 GIMAP4 CELF2 C1orf162 MKLN1 EIF2S1 IFNGR1 ATP5F1E ANAPC11 HSPD1 USP15 TYROBP UBXN7 SUSD3 SPTLC2 CHCHD10 HINT2 BRI3BP NFATC3 FRYL PUM2 NMT1 DDX5 IPO5 ATF5 KLHL42 RPL36A SLC16A7 SELENOT IL7R SLC25A4 CINP TOM1 TNIP2 PTMS ANAPC5 RPL39 S1PR4 RPL8 IQGAP1 MIDN ANXA1 SERF2 CREBRF MAFB JUND EIF3E RPL10A MT-ND2 CFAP251 ARL14EP GSTO1 CKS1B LCK CCL5 SIGIRR UBA1 CNPY2 PSMB2 RIPOR2 CCNA2 FARSB PTPRJ LSM3 ANAPC16 MDH2 SNRPC UBE2C IGL PNRC1 ZC3H7A ERP29 HADH SPEN YDJC MRPL22 HSP90AB1 STK17B MPHOSPH8 CENPU JUN UQCRC2 POP7 SPTAN1 MTCH1 RHOF PSMB1 TRIM22 TMEM87A UBE2T TMOD3 BRD7 IMP4 DDT EMP3 POLR2F LGALS1 CCT2 ICAM3 DLGAP5 PHPT1 NKG7 BCAS4 DNMT1 TMEM9 MORF4L2 TSPAN13 SON PDIA6 MAGEF1 NANS PARP1 TAX1BP1 SNRPD1 LYRM4 AMD1 PEBP1 NUCLEOLIN BIRC3 IRF8 LPXN RPLP0 TP53INP1 CTDSP1 YIPF4 XBP1 TAS1R3 RNF13 ACSF3 BCL7A TRIM44 BSG TKT SELPLG ACADVL ITGA4 BZW2 BCLAF1 STX12 HSPA5 CD8A H2AC14 MYL6 BNIP3 SRM ADAM17 SH3BP5 S100A13 NIN SEC11C GPBP1 SUN2 CD7 RRM1 SAMHD1 ADD3 MYBL2 SNRPG RESF1 MAN2A1 STRAP EIF4A1 SELENOF ST6GALNAC4 DYNC1I2 SMARCC1 PPP1R18 RBL2 BLK NPM1 MT-ND3 COPZ1 PKM PRDX5 RNF213 VPS25 FKBP11 SRGN TES LCP2 GTSF1 CENPE ECHDC1 CDC42EP3 NUCKS1 ANP32E SS18L2 SDHC ERBIN REXO2 CHMP2A ILF2 RPS9 PRPF8 GAPDH RHBDF2 NDUFB2 DCUN1D5 ARF4 SND1 TNFRSF17 GET3 FBXW11 ZNF804A EAPP SNRPB TMCO1 SMNDC1 NOP56 EPC1 BIK PHIP NASP DNPEP ZKSCAN1 NMB EIF5A PRCC RPS29 LMBRD1 YWHAE ENY2 MIB2 TXN DDIT3 GNL3 FGFR1OP2 KIF2A MCM6 CHTOP ARRB2 MRPS10 TRAP1 CD9 RNF216 UQCRQ RPL4 KDM2A ZDHHC21 PLCD1 DENND2D BTF3L4 SDCBP CDC42SE1 TBC1D5 TAPBPL SSR2 MPC2 UBE2D1 PSMD8 BAG1 PDE7A RGS1 ARID4A CDT1 TTC3 DOK2 ALG3 RBM8A PHF20 EDF1 RPAP2 TSPYL1 MKNK2 PRDX2 SH3BGRL3 GOLGA7 PTTG1 CD3G MIS18A TCF4 CST7 BIN1 C1QA PABPC1 ZNF148 SMAP2 CDC20 PIK3IP1 JAGN1 LTN1 BIRC6 PTPRA DRAM2 USP33 TCP1 CD3E CLEC2D GHITM GNG5 TPST2 RAPGEF1 MVD SH2B2 TRAF5 COX7A2 CDC6 MCRIP2 TMEM50A MMP1 TSPO SP3 PREB MRFAP1L1 MDM4 ERLEC1 EPSTI1 BTG1 PYURF DERL1 PSAP CHD3 SLIRP MIF TLN1 KPNA2 NDUFV1 AIM2 POLR2G PAICS CREBBP TIMM13 SLC1A4 FYB1 ZNF296 URM1 PPIF RNASEH2B ECH1 CD68 IVNS1ABP USP8 PRMT2 CKS2 TUFM ANP32B CIBAR2 DDX49 SERPINB1 NDUFB11 PTPRC NCOR2 CHD1 MON2 MAPK1 DCAF13 RABGAP1L SNX3 SINHCAF SMG1 CENPN CWC22 XRN2 PPWD1 CNTRL PFN1 STOML2 PPP1CC FYN NT5DC2 KAT6B TIMP1 RBM42 CD74 SHMT2 ASH1L ATG12 TRMT112 SEC61B MZB1 DNAJC8 EPB41 MRPL55 ARL1 ARGLU1 VIM SMAD2 NPM3 PUS1 CRELD2 STK4 DDHD1 RPL36AL TRIM56 HSP90AA1 USP5 TYMS DHRS7 PPDPF OAZ1 CELF1 PIK3AP1 POU2AF1 DDOST SPIB CD46 RRP7A SNRNP25 BTF3 PTGES2 CCT8 TRIP11 SEMA4A ATP5PB POU2F2 LIX1 IK GNAI2 SSR3 SMU1 PPM1G RB1 RGS13 ARL4C ARHGAP45 EPS15 MRTO4 RBMS1 RPL26 ATG101 MFSD1 TIMM17A HNRNPH1 MYL6B FBP1 MTHFD2 EML6 MRPL4 MMAB PLAC8 RSBN1 CD164 ZBTB7A EIF3I WAPL JUNB ELAC2 PTP4A2 COXFA4 GLRX5 JTB SLC35B1 BACH1 PDCD6IP HBP1 GTSE1 TMSB4X NDUFS2 GINS2 TPM4 RNASEH2C PDIA3 UBALD2 BBX GNG11 BAZ2B POLDIP2 MIER1 COX6C GZMA RPUSD3 GOLGB1 TMSB10 SIT1 NDUFB9 RUVBL2 PYCARD KMT2C PJA2 PFDN2 NICOL1 SRSF6 TXNDC17 LDHB SH3GLB1 TMX4 CCDC66 ETS1 KLF3 NDUFS5 NCOA3 IDH2 MT-ND5 ACTB HMGB2 GLIPR1 EMC10 ESCO1 CPEB4 HDGF MACF1 ACP1 SETD2 TMEM258 DNAJB1 HDIP1 SPAG9 CD99 FKBP3 B2M PA2G4 PSMD6 MARF1 RPS17 TNFAIP8 MLF2 SMIM29 SPRYD4 TYMP CEP350 ATP5F1A VAMP8 CHCHD2 YWHAB ARL6IP1 NUDT22 EIF4A3 SYNE2 WDR43 DRAP1 FAIM ATP5F1B CAP1 HERPUD1 COX7B ZFP36 CISD2 RPL3 ELOVL5 BEX3 CHD2 KRCC1 ZWINT ROCK1 NLRP7 PNISR PMPCA RPS12 BRWD1 LGALS9 YPEL3 SSR4 PSMC5 AIF1 ACTR2 HBB RANBP1 XRCC6 SLC25A3 CCT6A TMEM147 ANKRD12 LYZ HLA-DQB1 SRSF8 MARCKSL1 SSRP1 MT-CO1 SNRPF EIF5 TOR1AIP1 TAOK1 HLA-DRB5 SP110 GNB2 IRF2 RTCB TUBB4B MRPL20 NUF2 LDHA SLC25A1 FCRL3 TUT7 SLC38A2 GATM KLHL24 MRPS7 EZH2 EP300 NOPCHAP1 NSMCE1 RPS23 RPL37A LYAR APEH P2RY8 TBL1XR1 PPBP SLBP TPT1 C9orf78 PRDX4 NAA38 PRMT1 MRPL9 APOBEC3G KCTD12 OSTF1 DCTN2 RTRAF SPPL2A P4HB COPE RPN2 GPR65 PPP2R1A CBX6 PSMC3 HSD17B10 EMG1 IFI16 HHEX AP1S2 YWHAH HNRNPDL CTSW RNF126 APBB1IP CSNK1A1 BANF1 GRHPR CABIN1 FCMR HSPBP1 NSA2 CDK1 IRF4 EFCAB14 TNKS2 CORO1B PRELID1 CDK11A CRTAP SFT2D1 ACTG1 NDUFB8 SUPT4H1 KARS1 SPAG4 DNPH1 TMED9 IL10RA ARHGAP30 BCAT2 ZBTB38 TSLIG3A RC3H1 STAT2 HLA-DRA FAM204A CCT4 ITM2B FKBP5 MLLT6 MECP2 FUS UBE2L6 CD83 SNRPD2 HMGA1 EIF3L MAPRE2 TRIR HCST ATF4 DARS1 NAPSA RUNX3 TARS3 CDK2AP2 IFRD2 SMARCB1 FERMT3 TPX2 PFDN6 PRP4K OAZ2 TMEM154 ATP2B1 HNRNPAB H2AC20 RASGRP3 BCL2A1 SLC25A6 NDUFS3 DYNLT1 FKBP2 RPS18 CMTM6 CCDC88A RPS13 CXCR4 ATP5MC1 SLC25A19 POLR2J NCOR1 UBL5 NDFIP1 GPR183 SIVA1 SCP2 GMDS C1QB TAGAP FAM107B DKC1 GNPTAB JSRP1 SLC30A7 CASP1 CD69 DBI LAMTOR2 CDC50A FAHD2B LPIN2 GPBP1L1 FMNL1 PDXK EML4 OFD1 UBE2J1 ERI3 ITGAE PRPF38B MRPS18B RAB8A ISOC2 JPT1 CD3D TMEM9B PSMA3 TOMM40 AKR1A1 RPSA SSH2 FGL2 MRPS18A IFI27L1 SMC5 SNRPA IMPDH2 APEX1 C1GALT1 BCL2L12 STARD7 ARL6IP5 PHB1 MRPL52 ZNF830 CCDC88C NDUFA9 RSF1 GMCL1 DEK DNAJB14 CYTIP STT3B RBPJ ZAP70 TTC17 ZCRB1 PIM2 RITA1 CENPH PRDX3 ATP6AP2 PCGF5 CDCA2 EFHD2 SP140L COASY HDAC7 RNH1 NUP37 PRDM15 CFAP97 DTYMK NDUFB4 PITPNB TMEM106C PUF60 TUBG1 H1-5 SNX29 NDUFAB1 NUP50 ACADM YEATS4 IKZF3 TUBA1B PMAIP1 CKAP4 NAXE TESC MARCHF7 DAP TMEM208 MCM7 DXO ARIH1 YIPF2 PARP8 MT-ND4L APOE NOC4L MIEN1 OPTN ZMAT2 GZMH SEM1 SF3B6 HEBP2 CFAP298 KPNA3 CLSPN MRPS6 NDUFA11 IER2 ELK3 CALR VPS36 BAG5 NUSAP1 TOP2B ECI1 SELL MTCH2 SPCS1 SLC25A5 PSMB6 PSMB4 CYB5R3 ATIC RAD51C CCDC28A ATP5MC2 YBX1 ERH ATP5MC3 VPREB3 BNIP2 OSTC TRAPPC2L ARF6 FTH1 RPL5 UQCC3 TXNL1 THOC2 PRDM1 PKN2 DHRS9 RPL27A PSMB9 AKAP9 RACK1 GNB4 PDIA4 PPP3CA GLG1 SCYL1 SSBP1 TGFBR2 HLA-E SLC25A39 GTF2E2 GIMAP7 TRIP12 MT-ATP6 CMSS1 DOCK2 BANK1 DERL3 VCPIP1 ITPA MBNL1 LAT2 KMT2E S100A10 ASF1B LCP1 BZW1 POLD2 COMT SERINC1 ARID5B TCL1B TIMM8A PCMTD1 EBNA1BP2 C19orf53 GPATCH8 GZMK TAP1 GPR160 EDEM2 CHD4 CORO1A MCUB ADAR MYH9 AP3S1 TUBB2B THOC7 RASAL3 UFC1 CYFIP2 HSPE1 DAPP1 EIF2AK1 DAD1 TRAF4 POLR2H SYNRG UBE2M SAT1 NHP2 TXN2 BIN2 MRPS21 MRPL27 CCDC6 NTMT1 TTN RRP1 ATP5MF RPL29 DCK NIPBL TACC3 PDHA1 CHPF BUD31 DDX6 RPL6 CCDC167 GBP1 MRPL47 ZNF638 ABRACL ISCU EEF1A1 RPL7A UBLCP1 LPP ERICH1 EIF6 ODC1 RPL14 GUCA1A CD19 BLNK PMVK PCF11 PTPN12 ACO2 U2AF1L4 DPP8 EXOSC7 SEC61G BID SKAP1 CD82 DENND6B AP2M1 HNRNPA1 ATXN7L3B BPTF RILPL2 PPP6R2 ZC3H13 SHCBP1 COX17 SLA B4GALT3 BLVRB CIRSR PLIN2 POP5 BAZ1A ATRX CD14 NOP53 SERPINA9 PLEKHF2 RGS2 AFF3 DCTPP1 APOD MIF4GD ACAP1 PLBD1 CIB1 PIM1 DDX39A FADS3 CMC1 HMGN1 PBK BRIX1 TANK ST6GAL1 UBE2G1 RERE PPIH PRDX1 ANP32A MRPS2 UHMK1 COPRS REV3L XPO6 MYO1G EEF2 HSD17B8 ADRM1 HELZ UBR2 GFUS TFG PRRC2B MTMR14 MAD2L2 AGO3 FGR SAMD9 MPG FDPS STAC3 ABHD17A MRPS35 PPHLN1 MRPL21 ORMDL2 IDS ARID1B JAK1 RPA1 ACTN4 CEBPD TUBA1A AFF4 RPS15A PPP2R5E CD72 CMPK1 CAPZA1 DDX56 PPT1 HSBP1 VSIR TAPBP PLK1 ARMCX3 MYO1C DNAJC12 ZCCHC7 NDUFS8 EIF2S3 PRDX6 DTNBP1 HLA-DQA1 SSU72 EBF1 LAMTOR5 YTHDC1 CNPY3 KLHL6 ZNF207 RPL7 SMIM14 TGFB1 MRPS15 AUP1 NXPH4 FCHSD2 SRP14 WDR82 BIRC5 IRF1 HDLBP CAPZA2 APLP2 EEF1B2 PAXX TMBIM6 CCDC124 TPM3 DUSP1 BLOC1S2 LYL1 WASHC4 CENPW NHERF1 CENPC LST1 DECR2 RPL23A POLR2L GOT2 DYRK1A UPF2 RHBDL1 PSMG1 RALGPS2 CLEC2B SERPINB6 APMAP RASSF6 PSMD2 PPM1K PGK1 KIF2C ACTG2 RPS26 GNAI3 AKR7A2 CCNC CAPG MCM2 SP100 GCHFR GPATCH4 CNP SRSF3 PTTG1IP NUFIP2 ARID5A ATP1B3 FBL COMMD6 TNFSF10 SNF8 HAX1 RPL32 DTX1 MRPL14 CDK13 CLPTM1L MRPL40 HIF1A ASCC3 IFNAR1 ARID4B IQGAP2 MRPS34 TNFRSF1B FOXM1 RPL24 HP1BP3 PNOC ARPC5 SMIM20 NUB1 CBX5 MANF HSD17B11 CFLAR CACYBP METTL26 EPRS1 CEBPB POLR2I TSPAN3 MTDH NCF2 FXYD5 MRPL37 MAPKAPK2 LMAN1 PAIP2 NACA STX7 CD44 KMT2A MT2A PPA1 TRIAP1 DR1 MRPL57 USF2 GMPPA ICE1 BICD2 WIPF1 S100A6 COX5A SUDS3 STK17A HLA-DQA2 NOP58 S100A8 MPI NOL4 RABEP1 CD247 FAM43A BRK1 PACS1 UCHL3 RPL22 BYSL RBM26 TFF3 LAMP1 DOCK10 NDUFA8 RPS4X GMPPB RPL22L1 PURB MYL12A COTL1 GNG7 GLUL FTL VDAC2 P4HA2 SNU13 DERL2 MCTS1 JMJD4 ADA NKTR CTBS CD2BP2 SFT2D2 USP47 CHCHD1 PUM1 CD163 EIF4B CSNK2B SAE1 PDCD10 SNAPC1 OXCT1 DCAF5 CISD1 FCGR3A RPL38 MARCKS CCR7 MPEG1 SENP6 ATP5PO CCT7 SSBP4 JARID2 VPS4B UBL7 NDUFV2 CD79B RPL35 AP3D1 OCIAD2 COX6B1 CCNI WDR77 STAT1 SETX EMC6 KIFC1 GPX7 HACD4 PLAAT4 GSK3B AHCY UQCRFS1 ZFP36L2 DIAPH1 TK1 MRFAP1 PLP2 C1QBP TXNL4A SRSF5 RHOG HMGB3 RPS5 TRAPPC3 AP3B1 WDR4 MTPN CTSH CENPM RAP2B TRAPPC6A DMXL1 PPP1CA LRBA AKNA SERPINA1 KLF2 TLK1 UBE2N CIP2A ASB2 H2AC6 IL16 AURKA UBAC2 BTG3 CWF19L2 SERP1 SET KIF23 ITGB7 LYST TLE3 GPCPD1 FABP5 LSM5 TSC22D3 PHF11 TOMM7 MYL2 SELENOM MRPS16 UQCRC1 EVL SH3BGRL MARCHF1 SRSF2 SIL1 PPIB MAGED1 RAB14 ROMO1 CAMLG EIF4G1 PTEN ATF7IP SYNC VAMP5 MAGOHB PSMC4 WIPF2 UTRN TIMM50 INO80D LYN EIF4EBP2 KREMEN2 IRAG2 TMF1 MKI67 SRSF9 GPN2 ENO1 TPI1 MKRN1 EI24 BASP1 CDC40 CSDE1 MTSS1 RYBP RPS2 C6orf62 VDAC1 CD47 KAT6A GFER CCNB2 HLA-DMA NUCB2 PURA MRPL36 WAS CD2 REL SMC2 CKLF HNRNPD ANKIB1 CDCA7L UQCRH NCOA4 CSK BDP1 FAM120A CAPN7 CD53 TLE5 RGS16 SNX2 AURKAIP1 RPS16 HNRNPC HMBS NOB1 LSP1 ST14 TECR NCOA7 SMS DDX54 CD27 PPP4R3A TRIM38 MAD2L1 MLEC PPIG TXNDC11 USP28 MEAF6 WAC YWHAZ MRPL2 MDH1 CASP4 RAB11FIP1 SLC2A5 NDUFAF8 LMAN2 RAD51AP1 TRA2A EMB ZNF593 HLA-DMB RPS27L RPL34 MYG1 C11orf58 SERBP1 ARID1A LTAP1 CD52 SLFN5 MOB1A PCNA AURKB CCDC186 SH3KBP1 MNDA HNRNPA3 NDUFS6 RPS21 ATOX1 GUK1 MED13 TUBB CALM1 GNB1 HSPA8 ZFP36L1 RNF144B TMEM106B INSIG1 PSMA4 MZT2B NDUFS4 SMCO4 MSN LAGE3 RFC3 MAT2B RABAC1 GCC2 RPL30 ELOB RRP9 PRPF40A PSMC2 PSMD4 GZMM SYNE1 SEPTIN7 TOP2A MRPL23 NDUFB6 KRT18 CDKN3 PDCD4 TCL1A USP34 NAP1L1 RUFY1 ZNF800 RECQL4 YBX3 SELENOS TIMM10 ORC6 PIK3R1
Column: 13073_2022_1110_MOESM6_ESM.xlsx-mBc-gene
Caption: We merged the data from all samples with batch correction and thereby obtained 73,89**6**  Additional file 6: Table S4. Top markers of the general clusters

Paper: PMC9509601 (part 1 of 7)
